Gene lists read by software from the paper's tables and supplementary files (Rummagene). Names were converted to human gene symbols, whatever the organism studied; row order is not kept.

Genes (1329): KCNMB2 ODC1 BAIAP2L1 SIT1 TEX14 SCGB1C1 CEACAM8 AHNAK2 CACNA2D1 KCNAB1 RAP2B SH3BP4 ADM5 TGFBR3 DEK WLS MFGE8 LCP1 ZNF229 NLGN1 FGD4 TEX29 ZNF462 SYCP3 ADRA1D MLF1 CCN1 NRP2 HDC SLC22A23 CFI CEP15 A4GALT MUC16 TMEM156 ASIC1 RTTN SPOCK3 SPAG4 ARRDC2 ZNF469 ARID3C SLC7A11 ENG CHSY3 IL22 SHANK3 GPR153 PCDHA11 ELOVL7 MCTP1 NALF2 ADGRL3 FSTL5 S100A16 SPSB1 MYBL1 LYZ SGMS2 PDGFRA DIRAS2 SYNM TCTA CTTNBP2 UBASH3B NTRK2 GRIK2 BNIP5 LRRFIP1 RTP3 CNBD1 ADGRL1 PBK SGSM1 ME1 STUM MPP2 RHOBTB1 ASTL ASGR2 XCR1 MSH4 RETN QPCT GPAT3 CTNNA2 DUSP4 MCC MAPKAPK2 MYBPC2 CD24 NRG3 SEMA3D ADGRG6 CD8A ITIH6 CLEC11A VMP1 CYP2J2 SLC8A3 LCN2 RAG2 SPACA4 SULF2 SNTG2 CLTCL1 FAM53B CFAP53 APOBEC3A HCN4 CTHRC1 CD9 KCTD3 FRMPD4 LPAR5 UNC5C ACE MCM5 TMEM178B EGLN3 TYR PCDHB7 SPATA12 PPM1H CXCL9 CIP2A DDX53 FAM171A1 GCNT4 SHROOM4 MAGEC1 LDLR EXOC3L4 MEX3B RAB19 ABLIM1 SMOC1 NCAN HYAL1 ITPKA SMIM3 SH2D2A COMMD3 RIN3 FABP5 PIF1 PPP2R2C CR2 TMCC2 KCNMA1 SCN9A FBN1 GPR63 DEPP1 CKS2 CCDC182 CYTL1 APBB2 KCNQ3 TXNDC8 ISLR2 GNG3 PLAAT1 HAVCR2 SLC16A14 MACIR PCDH18 GNG2 TMEM52 STK32A DSEL CADM2 PBXIP1 PEAK1 GPATCH11 GRIN2D IGFBP4 H2AJ AZU1 RLBP1 CPE PSD3 H2AZ1 FBLL1 SNAI3 HOXD3 CLDN3 SACK1H NPB RGL1 NOTCH1 ABCB4 EMILIN1 ACSF2 LGMN ANKRD33B ITPRIPL2 PPP1R21 PELO RAI2 GPC6 RRM2 SPEG CREG1 NTNG1 FAM174B HOXD4 PLAG1 GCNT1 CMTM7 ZNF367 YAP1 BHLHE22 CDON PLEKHA7 CDC42BPA CD3E RIPOR2 HOXD1 TNFSF8 PLK4 F2RL2 ADGRG3 DENND6B RRAGD IL17D MAP3K12 NR2F2 GLIS3 PGR TMEM176B STK32B RAPGEF1 POU3F2 CAMK2N2 RPH3A DLGAP2 E2F7 SGCB ROR2 RGS6 CD109 ZNF516 COL18A1 PARP15 CLGN ATRNL1 RUNDC3B RNASE6 NCS1 CLIP4 FNDC3B CDC25C PPP4R4 RBP1 KDM7A SLA VTCN1 MAN1C1 CCDC179 ESAM TNIK FTH1 DMRTC1B ROBO1 EEIG1 LILRB5 TLDC2 OR2T8 DPYSL3 GYG1 SLC6A15 TEX13D SPACDR CRISP3 PTPN2 P3H2 PKHD1 NEUROD2 MFAP2 GALNT13 MROH8 PLSCR4 C1orf198 ZBED3 KAZN SCTR CABLES1 AKR1E2 JHY PTMS FAP ABCA13 UGT1A6 RPS19 TMEM47 HOMER3 OLFML2A SMIM23 CLCF1 GUCA1C FGF12 GRIN2A DMXL2 PRKAA2 PTGFRN RFPL4B MYO7A FRMPD2 CYTH3 FERMT1 STPG3 HRNR TUBB2B GIPR IQSEC3 ALOX15 CLEC2B LOC101059915 PPP1R27 BAIAP2 SAPCD2 RNF207 IQGAP2 ANG NSD2 ERVMER34-1 ABCC4 AMBP STEAP1B SACK1B RHBDL3 IL1R2 PTPRK DPEP3 RGS16 PRRT1B CTLA4 TESC NEB LRRC70 PTN FRMD4B CARMIL3 ELOVL6 NELL2 LONRF3 SH3GL2 CDCA4 CNR1 GNAI1 ARRDC3 BTLA MAGEC2 SDC2 LIFR HLA-DPA1 CHST7 ATG2A MEGF10 GPAT2 MAPK15 ALK TUBB4A PADI4 SLPI TCL1A PHLPP1 DNAJC12 COQ3 ESRRG RIMS3 OLFM2 TIMP2 GARIN1B PLA2G15 ALPK2 RTL8B ADCY10 THSD7B MEIS1 LHFPL2 SLC5A10 PIM1 SLC22A3 ST3GAL1 TMEM255A NLRP5 TRIM58 PHF21B CTH AIG1 ERBB4 HLA-DQA1 NECTIN3 NECTIN2 INPP4B PARVG SPTLC3 CBLN2 RORB SLC35F1 CPS1 EPHA5 COBL EPCAM CLDN4 SERTAD4 LOC124900286 PREX1 CLEC2L CLIC3 ACTN2 TIGD2 SFRP2 ARHGEF10L SORCS2 LRIG3 CRYBB1 RNASET2 PCDH7 GJA3 NAXD MATN2 PEG3 CDHR3 KBTBD11 CCNA2 ARHGAP40 SVEP1 CAMSAP2 CEACAM6 HRK GRM3 CAPN14 ARG2 PLPP4 FCAR TLR4 SYK SIPA1L2 NDST3 HADH LRP1B FAM107B MYRFL TRAF5 CIMIP2A CADPS BEST1 GLIS1 FAT1 FSIP1 CD200 ANGPTL2 ANGPT1 VNN1 RAPH1 KIAA1614 FOXD1 CDYL2 SPON2 ADAMTS19 CATSPERZ IL36G SCN11A SLC12A7 SYNGR4 EEF2KMT ADAMTS3 PCDHB5 SH3RF3 ASXL3 IL4 CDHR1 DYNLRB2 NKX6-3 DLG2 KCND2 GPR176 SMARCA2 ENPP2 DOK5 ARK2C GRB14 BMP4 BEX1 RELL2 KCNJ3 IRS2 PTGDR2 PRG3 SYNDIG1 HASPIN CCDC89 LENEP PTPN21 GRAMD1B INPP5F BEX3 ECE2 AQP9 DPYD SIRPD FAT4 VAV3 ANPEP ZMYND15 CUX2 PPP3R2 TGFB2 OSBPL3 ADTRP RHPN1 MLIP RBMS1 MEST CCL2 METTL27 AFF3 EPPK1 ENDOG SOX11 COL4A5 XKR3 TFEB RHOH PCSK5 BACE2 SMIM10 MGAT5 BLVRA WHRN RAI14 GNAQ ATP5F1D ADRB2 FMN1 NAP1L3 IGFBP3 EBF1 CEBPD DSE EDN2 HEY2 ZNF467 SLC4A3 MS4A4A SAMD1 CCN4 WDR38 GFPT1 PRTN3 UACA BPI NRIP1 CP FAM177B SYNE2 LDHB CCR5 VEPH1 CD28 CAV2 HSF2 COTL1 NBEA TSPAN2 ICAM5 FBXO5 ARPC5L CTAG2 ALOX5AP MEIS2 FZD8 SEPTIN5 HNF4G CFAP99 SCUBE1 GHSR TBX21 HOXB3 NBPF6 TSPYL5 ARMH2 CDH9 TRPC4 NOVA1 PID1 ULBP1 ITGB2 KLHDC8A ADAMDEC1 AMELX CST6 ADAMTS15 SMOX EPHB2 WBP11 LOXHD1 SLCO4A1 ALDH1A2 PTPN1 HK2 CLEC4D CDS1 F11 UCK2 LRRC75B TNIP2 CDKL2 DDI1 HS3ST5 CSGALNACT2 DNAH6 COLEC11 SIGLEC1 MCM2 NUDT11 FBXL7 RPRM VPREB3 CXADR PEAR1 MT1F GLDN HES1 SLC2A5 LTB OR2AG1 PLOD2 SUSD4 CALHM6 ELANE TYMP OVOL2 SMAD7 KHDRBS2 KIF7 CCND1 ETS2 OR2W3 STON1 ANTXR1 PCDH19 RARG MORC1 CPA3 MAF ABHD3 SULF1 SIAE CD80 CDCA5 FAM86B1 NUAK1 CCDC68 LYNX1 SMARCA1 C4orf50 NCAM1 PTPRR SNX7 USP54 ST14 RASSF4 TMEM64 CCDC102A GUCY1A2 IGSF11 BIVM IL10 CHN1 TSPAN7 IL18RAP UCHL1 LILRB4 SMIM10L2B GABRB2 RUSC2 CCND2 KBTBD8 ZNF682 TNFSF9 PCDH1 GLP1R OGDHL ABCB1 SPTB UBXN10 KIF26A H2AC25 ARX FOXA1 CDH23 GPM6B C1QC GAPDH RLN1 NRG2 PRKG1 SLC9A9 ANKRD23 PFKP COL2A1 NKX3-2 MRC2 TBX3 PRICKLE2 PLCZ1 DOCK4 MNMIP1 LAMP5 PGA4 PVR CA3 RFTN1 ROBO3 TUBA1A SLC10A5 ARL4C LY6G6D PRRT1 MAGI1 ATF7IP2 ARC GPT2 GDF9 DRC11 TMPRSS13 OBSL1 CD200R1 CRIM1 CCR1 LPL PTPRC LRATD1 MPO PLEC LMTK1 WNK2 CACHD1 LTK SRD5A2 LRP2 OVCH1 KIF2C RIPOR3 MROH9 PLSCR1 ADGRV1 ZBBX HEY1 TMPRSS15 NBPF4 CALHM5 SLC5A9 EDNRB GPR101 NMU POTEF EDA2R PLAC1 GALNT10 RAG1 GPR183 CNTNAP2 TXN PRRX1 P2RX5 LRRC25 DDIT4L LPCAT2 EFHD1 BBX MUC13 ASB13 AZGP1 FKBP10 RIMBP2 RETREG1 PRR15 SIRPB1 MMP16 C1QB CRACDL ZNF300 FBXO32 HBEGF BEND4 SMO PTH2R PAX9 GPR25 SPX TPTE2 MYO3B PBX4 BTBD3 GABRB1 HLA-DQB1 PCSK1 SLC6A13 PRUNE2 GDF7 MAP1B RNF150 NPSR1 ATP10D DHCR7 PPAN-P2RY11 KCNC3 TRIM42 H1-0 LRRC18 EGR3 SHANK2 TTLL10 CD69 CELSR1 SOX9 LILRA4 ZNF534 DSP ADAMTSL2 TBC1D2B HGF NT5DC2 FAM53A CCN3 NTSR1 TGM1 MAGI2 GPIHBP1 CATSPER1 PTPRO STMN1 DENND2B ICAM4 BCAT1 IFNG DCAF8L1 DLX4 HS3ST1 RNF128 IL4R PPARGC1A STOX2 MARK1 SYT1 DGKG ACKR3 MBP EPHA3 WFIKKN2 CEACAM4 SCD S100A12 KCNIP2 EMP1 WDFY3 RALYL EFNA5 ENTPD2 CST3 CDH1 HPCAL1 FAM167B STIL TEK SMCO3 GOLGA8S AHNAK DHRS3 ISL2 RHOU PCDHB3 IL24 HOXC10 DISP3 FCER2 TBC1D16 DNTT SOCS6 MPP3 LETM1 WDR72 DCAF4L2 HMCN1 ARSI KCTD8 C1orf167 HHAT COL21A1 GABRA4 SERPINB8 HPGD S100A9 ENC1 TEAD1 ZP1 ADAMTS10 DSG2 PDGFD ELAVL4 AGMAT NEUROG3 ASB16 FCMR ARHGAP5 MYO10 CAMK2B ANXA3 LONP1 ARHGAP6 MGLL RYR1 XDH CORO1C SLC5A11 ATG9B KLF6 FGFR3 KLK1 SLC1A3 PIK3R3 ABCA2 HMOX1 PELI2 NT5E DCBLD1 TP73 WSCD1 PRSS12 THSD1 CLYBL CPVL PAX5 VGF SDK1 RBPMS LPAR1 PCOLCE2 ENPP3 UST GLCCI1 ATP13A2 CNTN5 TBC1D8 USP43 TANC2 WNT9A SERPINI1 RAPGEF2 MYF6 ADAM23 SWAP70 PDGFC ADAMTS17 GALNT17 CAPN5 SHROOM3 RAB6C ELOVL4 CCDC85A TMEM52B DDC B4GALT6 TRIB3 CHAD CCR3 EDN1 LRP12 USH2A DIRAS3 GPRC5D APOD FGD6 TIMD4 GPR162 HHLA2 DPEP1 GPR65 JPH3 C2CD4C HMCN2 PCYOX1L PROX1 ACKR4 SLC2A7 ROM1 GYS2 DNAAF3 CCDC86 PBX1 VARS1 TDO2 PHACTR1 TYRP1 RASSF5 GATA2 OCRL PRKD1 MAPK4 PSD2 SASH1 TSPAN33 CCDC187 KCNK13 SUCNR1 GADD45A TBX15 CDH13 PVALB KANK2 BRINP1 MYRIP MVB12B MEIOSIN ABHD12 ADM CX3CR1 SIX2 MAGEL2 GUCY1A1 H2AC6 IRAK3 SEMA3E PTPRZ1 CEP44 TIMM13 LAG3 ANKRD31 SMAD1 TMEM132E MOXD1 BST1 PXDN STAT5B GFRA1 GBA3 AEBP1 SORL1 PRDM5 EXO1 CDCA2 CRYBG1 CCDC180 BTN1A1 KCNQ5 RTL6 TREM2 TMEM145 RIMS2 ARL6IP5 IL21R PARD3B LGALS1 CD82 ZNF296 KCNN2 SH3BP5 MYOM2 IFITM10 ZNF853 KEL FAS ADRA2A JAKMIP1 MS4A15 FCER1A C19orf81 SPECC1 FOXC1 REPIN1 KISS1R MAL2 ENO2 P3H3 MLLT3 DKK1 FMO2 FAM43A MT1X SLC35D4 PDZD4 E2F2 ANKRD63 TOX2 STC2 ANKRD39 SPATA9 DNER LAIR1 DAB2IP SPRY2 SLIT2 MYRF ME3 MOCOS CD300C AKT3 CARD10 GNG12 C1QA RYR2 LY86 STXBP6 CCR7 JPH1 ILDR2 SPOPL ADAMTS1 KIAA1217 SEPTIN1 WNK3 DIP2C DQX1 NEUROG2 TWIST1 ARHGEF3 SLC44A4 FAM169A CAPNS2 SCRT1 SLC39A10 CDC42EP5 VSTM4 PRSS57 H3C8 TMEM119 PRAME MAP3K21 GRM5 DYNLT4 RXFP4 ZBTB7C EPHA2 CDK6 CRACD GLYATL1 PLXDC2 TMPRSS11E KCNK12 CLSTN2 CYP1B1 LAIR2 MPDZ ERG FOXF2 THY1 KCNK5 BTBD19 AQP8 CCL1 PRDM13 SHMT1 PTPRQ CD1D SDR42E2 CHST2 SYT3 BIRC5 CDA HOXB7 WNT3A MROH2A CXXC4 MAFA IL26 GFRA2 CCNA1 FAM171B RNPC3 C3AR1 SMAD3 MEGF6 RHCG P2RX7 NAV2 GPR55 TP63 GDPD4 ARHGEF28 MAP1A SLC7A2 NFIA EEIG2 NKAIN1 EPHB6 LAMC1 TMOD1 FOXB1 P2RY1 ABCG2 FMNL3 ST6GALNAC5 COL3A1 DTNA KCNH1 SLC29A2 LSAMP GLUD2 DAGLA DEPDC1B SUGCT MS4A3 PCDH20 TMEM200A PMP22 SVIL EDA EPB41L3 CFH TFAP2A IL12B CCDC184 SHC2 GAL3ST3 C21orf91 APOE DUX4 GUCY2F ONECUT2 CHD3 MUC3A PYGO1 ADCY1 TRPV3 SPTA1 ZNF618 NLRP6 ARNT2 FEZF2 CRIP1 TMEM37 LMAN1L ZNF503 AQP10 RGL3 PCDHB6 P2RY2 PPT2 KIF3C NXPH3 SPTAN1 ATP8B4 FZD4 SEMA5A PYGB CCL25 RIMKLB CFB GRIN2B APBA2 MRGPRF GRIN3B LOX TMTC1 GAS7 CD93 SIGLEC12 AHR CSF2RB ANKRD20A1 NWD2 ARHGAP10 IRF8 ADAMTSL1 PRRG4 PLEKHG1 TMEM200C MGARP PPP1R9A SPRED1 TRERF1 BCHE FGF18 BAMBI EPDR1 B3GNT7 PMAIP1 GLDC TLN2 TCN1 MYO5A PTHLH PCDHAC1 GPR132 CPNE4 CA1 FN1 ZNF112 CD79A HLF HJURP BDH2 OTX2 ULBP3 SPARCL1 OTOGL MIB1 RAB44 AUTS2 ADGRA2 DHX9 SLC28A1 RGPD3 NRP1 MAML3 STX11 INHBA ZNF521 CD8B SLC2A3 PCDHA3 MEI4 CTSG LRRC4C SGIP1 GNA14 CA8 PLCB4 BMPR2 B4GALT1 PFKFB3 BATF GPC1 PPP1R14A
Column: 41467_2021_25704_MOESM6_ESM.xlsx-Sheet1-gene_id
Caption: at least one MIE and ND, Supplementary Data 3. Integration of these two sets (**4**)  Supplementary Data 4

Genes (1330): EFNA5 SGMS2 KAZN FBXO10 PRDM5 E2F7 RRM2 CLEC2L APOE GABRB1 P2RX5 GDPD4 DEPP1 SH3BP4 SGCB GATA2 NDST3 MIB1 WSCD1 GPR55 DAGLA TMEM132E KCND2 MYO7A KCTD3 AKT3 TEAD1 ME3 MEX3B CST3 GLDN GPC1 APBA2 LGALS1 ZNF467 DSG2 ULBP3 DLG2 RGL3 ASXL3 CCDC89 RGL1 EDNRB LGMN CLDN4 BBX SLC2A5 IQSEC3 MAP1B ROM1 ANKRD23 CDA SCGB1C1 ATRNL1 TESC DTNA COQ3 RNF207 CPNE4 NEB EPHB6 PYGO1 NLGN1 CD200 MBP TCL1A UNC5C PMP22 SLA CD79A FMN1 ABHD12 GPAT3 MLF1 DGKG TMEM200C CKS2 CLEC4D ZNF516 CLGN AIG1 BPI SEMA3E TLR4 HOXC10 NRP1 PCYOX1L CLSTN2 PARD3B MROH2A STUM CARD10 MAP3K21 ADGRG6 CUX2 ELOVL7 ENC1 LRP1B DDX53 CATSPERZ CPE EFHD1 FNDC3B SYNE2 CYTL1 FAT1 MAF CHN1 CHAD GARIN1B APOBEC3A LPAR5 STEAP1B CCL2 AEBP1 GPAT2 LAG3 PTPRC CTSG CRACD SCRT1 SLC8A3 TWIST1 STC2 ENPP2 MPP3 LOX NAXD FTH1 SPAG4 FKBP10 PRRT1 FBXO32 FGD6 PALM2AKAP2 BEND4 PCDH1 ITGB2 SERPINI1 PADI4 CCDC187 SIGLEC1 EEF2KMT WNK2 CDH23 CTNNA2 OCRL AKR1E2 HMCN1 SHMT1 CDON VTCN1 ELANE HMOX1 IL26 CDYL2 CLEC2B PRDM13 FAM53A MAFA CRIP1 ADAMTSL1 GPR153 SLC12A7 SVIL DNAH6 NXPH3 PLEKHG1 TMEM119 TEX29 RAB6C LY6G6D PSD2 EMP1 MCC IL21R STAT5B RIMS2 FCER1A GPM6B TSPAN2 SH3RF3 UCHL1 SLC6A15 GPR63 MAGEC2 CCNA2 SCN11A WLS ATP10D PGA4 RGS6 SNAI3 PDZD4 FOXA1 PTPN21 IFNG STIL CNTN5 RGS16 S100A9 DEK A4GALT RTTN CD8A ENPP3 FN1 TOX2 ONECUT2 CST6 CCNA1 SLC5A10 FAM107B CDCA4 VPREB3 TMEM255A P3H2 KCNQ5 VGF B3GNT7 ARHGAP6 PXDN LILRA4 ZNF618 DYNLT4 CTHRC1 SYK RIMKLB CD3E RAPGEF2 EPHA2 LTB CATSPER1 GYG1 GLP1R CPS1 SLC7A2 KHDRBS2 ZBED3 OSBPL3 ERVMER34-1 TSPYL5 ARL6IP5 BST1 AHR RRAGD JHY CDH1 KCNH1 LRRFIP1 ADGRG3 SULF2 RORB RHPN1 DYNLRB2 WFIKKN2 SHROOM4 TEK MAGI1 OTX2 PEAR1 PHLPP1 SFRP2 ABCG2 MFGE8 RAI14 DOK5 CTLA4 QPCT MEIOSIN PPT2 FAM171B CLIP4 PDGFRA SUSD4 TEX14 MUC3A CCDC179 ARHGEF10L B4GALT1 JPH1 FZD4 DUSP4 KCNIP2 SDC2 BCHE LMTK1 ANKRD31 PTPN1 ISLR2 ADAMTS15 RHOH WDR72 H2AJ RNASET2 GLIS3 PTH2R NLRP5 P2RY1 PPP2R2C AQP10 SACK1H FBN1 GPR176 TYMP XCR1 BHLHE22 DIP2C ABCB1 SMIM10 C2CD4C SLC7A11 SDK1 HHLA2 LRRC18 IL1R2 BACE2 SLC35F1 ALOX5AP FBXO5 DHCR7 PVALB CXXC4 CRISP3 GRIN2A HOMER3 CFH DDC GPT2 ZNF229 CXCL9 AZU1 KISS1R SLC6A13 PPAN-P2RY11 ITIH6 PBX4 ENDOG KLK1 ENO2 NOVA1 HEY2 KDM7A RAB19 GADD45A ADGRV1 MAPK15 PTGFRN RAI2 IRS2 ARHGEF3 STXBP6 NOTCH1 SRD5A2 SAMD1 HNF4G NTNG1 AMELX MEGF10 TGM1 ADAMTS3 CCDC68 LAMP5 TMEM52B PLSCR1 ZNF534 ADGRL1 TP73 MCM2 OLFM2 NTSR1 GRIN2D SPARCL1 TMEM200A COTL1 SMAD3 ANTXR1 TYR DUX4 AZGP1 CA3 TBC1D2B ITPKA ETS2 TFEB CCDC182 PLOD2 MGAT5 CAPN14 MRC2 ZNF682 CDH9 CD93 CTTNBP2 SYNDIG1 NLRP6 SAPCD2 GFRA1 ABCC4 S100A16 ABCA2 MLIP SPON2 EPDR1 RIPOR3 COL3A1 MYRIP ANG PTPRK MYBPC2 PCDH20 TLDC2 CCL1 ACKR4 AMBP NECTIN3 EDA2R PIM1 ADRA2A CRIM1 TXN PTHLH CAMSAP2 DIRAS3 GABRB2 EPB41L3 EDN2 PREX1 GNAI1 LETM1 VEPH1 HOXD4 LILRB5 CCN4 INPP5F ODC1 PTMS FAM169A CLCF1 DSE CEBPD SLC28A1 TTLL10 GNG3 CRACDL KCNK12 FAM177B TP63 GAPDH WNT9A NAP1L3 LCP1 FEZF2 RTL8B CDCA2 SOCS6 MLLT3 DCBLD1 CARMIL3 PTPRZ1 HES1 SH3BP5 THY1 LRRC4C SLC44A4 DISP3 CCR5 BTBD3 TBX3 DDI1 GLIS1 KCNC3 KIF2C DNER NRG3 PLSCR4 CLIC3 ARNT2 CDC42EP5 DNTT FCMR TMPRSS15 SPATA9 ZNF112 SLC1A3 ARHGAP40 NAV2 KIF7 CSGALNACT2 HS3ST5 TLN2 ZNF521 BLVRA ACTN2 FMO2 GUCY2F DIRAS2 CPA3 TBC1D8 GNG2 PCSK5 CCR1 CFB ABLIM1 KCNAB1 SMAD1 DENND2B CFI ZBTB7C SEMA5A ATP13A2 TMEM64 CD80 RHBDL3 IL36G CBLN2 FAM86B1 APOD SLC16A14 SMO DRC11 DPEP3 PELI2 SMOX RHOU TMTC1 HPGD TEX13D PCDH7 NRIP1 CEP44 ITPRIPL2 CAMK2B NUAK1 KBTBD8 IGFBP4 MCM5 GNAQ LOC101059915 ADGRL3 C19orf81 COL2A1 CORO1C EPCAM ZP1 ZNF296 H3C8 PRUNE2 GHSR MPP2 C1QC BDH2 CD9 LRIG3 GABRA4 FRMPD2 EPHB2 FSIP1 RAPH1 XKR3 CD24 MEIS1 ESRRG NTRK2 SLC2A3 RNF128 RARG DLGAP2 PYGB MYBL1 ACE CCN1 PLK4 GAL3ST3 ATG2A FAM167B MS4A15 OLFML2A ZNF503 CLTCL1 PLAAT1 MAGI2 TBX15 PCDHA3 BIRC5 ERBB4 PRRX1 FGFR3 GPRC5D EMILIN1 CADPS PTPRO ADTRP TNFSF9 IL22 MRGPRF BAMBI NELL2 HOXD3 PRRG4 MAGEL2 MAML3 ROBO1 SPECC1 RPS19 SPRY2 CCDC39 ADGRA2 KIAA1217 MYO5A WDR38 PSD3 C1QB ZNF469 PHACTR1 CCDC85A UGT1A6 LY86 SHANK3 PPP3R2 RNF150 IL17D PCDHB6 PLAG1 ACKR3 MAGEC1 GLCCI1 BMP4 UBXN10 GBA3 AQP9 ANPEP INHBA TSPAN33 GRIK2 GLUD2 PVR MEST SPX PFKP SORCS2 JPH3 LENEP CD200R1 SIPA1L2 CA1 PIF1 LTK USP43 LMAN1L PHF21B LCN2 LHFPL2 TFAP2A RNPC3 PPP1R14A PLA2G15 EXO1 SLC5A9 EPHA5 PRG3 PCDHB5 ADAMTS1 HDC ICAM4 BTBD19 ALOX15 RASSF5 TMOD1 CDHR3 SOX11 VARS1 IRAK3 VSTM4 BAIAP2L1 GDF9 NBPF6 BNIP5 ARHGAP10 HSF2 PLCZ1 SEMA3D MYOM2 CLYBL GNA14 ERG TGFBR3 SPOCK3 BRINP1 LRRC75B B4GALT6 TRPV3 ALK LOXHD1 REPIN1 UCK2 CEACAM6 POU3F2 ARSI CCR7 DAB2IP H2AC6 BTLA MACIR GRM5 FABP5 OR2T8 RTP3 ZMYND15 PCDH18 ZNF300 HHAT IGSF11 SERTAD4 PCDH19 SNTG2 TRPC4 ULBP1 SIRPB1 SLC10A5 DQX1 ZNF462 USP54 PAX9 ALDH1A2 CCND1 STON1 TMEM145 ACSF2 SWAP70 GAS7 DSP P2RX7 COMMD3 ATP8B4 MEGF6 SYCP3 GPR132 MYO3B PRAME TCN1 C21orf91 CD300C SMIM10L2B ANGPTL2 PCOLCE2 SOX9 SLCO4A1 TRIM42 CDS1 RTL6 GDF7 ICAM5 ATF7IP2 PEAK1 FGF12 KCNN2 CTAG2 DKK1 CDC42BPA TDO2 MPDZ CA8 RUSC2 IRF8 CALHM5 KCNK5 CFAP99 WNK3 PCDHB3 NCS1 MATN2 GPR101 SERPINB8 MSH4 OBSL1 CMTM7 TREM2 ADRA1D CACHD1 GPC6 HLA-DQB1 TPTE2 KCNK13 MROH8 CDH13 MOCOS ENG PPP1R21 OR2AG1 DCAF8L1 TNIK RALYL GFPT1 CRYBG1 HLF USH2A KIF26A PTN TIMM13 PPP4R4 TUBB2B ME1 FAM171A1 ST14 MYRFL ST3GAL1 HS3ST1 CAMK2N2 SMARCA2 HOXB7 ADCY1 NEUROG2 ESAM STK32B ARHGAP5 FAS SLIT2 EXOC3L4 DEPDC1B EDA CLDN3 H2AZ1 APBB2 HEY1 OTOGL LONRF3 CDC25C PRR15 GCNT1 CALHM6 ARMH2 OGDHL FRMPD4 STOX2 RAG1 CFAP92 PBX1 CD82 SUCNR1 GRIN3B SPSB1 ADRB2 MYO10 PLAC1 EPHA3 LAIR1 STMN1 NT5DC2 FOXF2 SPACA4 YAP1 RELL2 CDHR1 ARID3C BTN1A1 MEI4 CAPN5 GALNT13 MT1F SGSM1 SMCO3 STK32A CAPNS2 AHNAK2 BEST1 GRAMD1B SCD SNX7 TMEM47 RAP2B FAM174B SPOPL RLN1 ADAMTS17 FZD8 ARPC5L SHC2 PLCB4 TMEM37 HPCAL1 GLDC SLC35D4 SMAD7 ABHD3 DDIT4L SIRPD MGLL NFIA PLPP4 ELAVL4 NSD2 KANK2 RAB44 DPYSL3 KCNMB2 FGF18 GOLGA8S MNMIP1 COBL SLC2A7 GPATCH11 SMOC1 ASB13 SVEP1 SLPI GFRA2 PARVG TMEM52 RPH3A SH3GL2 HK2 PTPRQ TRIB3 CD8B BMPR2 CP DNAAF3 SPTA1 PLEC IL4R GRM3 MAPKAPK2 RASSF4 ISL2 MORC1 CD109 FRMD4B MS4A4A AQP8 PRSS57 ARL4C AUTS2 IGFBP3 SLC22A3 ILDR2 SLC5A11 PRTN3 ARK2C PCDHA11 POTEF NUDT11 GIPR PRRT1B MUC16 MAN1C1 HGF WBP11 WNT3A HYAL1 ATG9B LRP12 SIGLEC12 FMNL3 HRK PPP1R27 C1orf167 TCTA KCTD8 EBF1 MAP1A CCDC180 SLC39A10 PLEKHA7 SPACDR HOXB3 GRIN2B LRRC25 ARRDC2 CYP2J2 ANKRD63 SASH1 SDR42E2 PEG3 DSEL ARC RAG2 ZNF853 RIMBP2 RGPD3 SPTAN1 HMCN2 CADM2 P3H3 SPTLC3 MEIS2 ADCY10 SYT3 KEL SUGCT PCDHB7 ADAMDEC1 XDH BEX1 ANKRD39 TBC1D16 LRP2 MVB12B DLX4 SHROOM3 ADM5 AHNAK METTL27 UACA LIFR TMEM176B CEACAM8 RPRM TRERF1 FGD4 RXFP4 SGIP1 C3AR1 CCDC184 MAP3K12 PLXDC2 CRYBB1 TMEM178B LONP1 TRIM58 DCAF4L2 ADM SMARCA1 RFPL4B EPPK1 KBTBD11 MARK1 NRG2 COL18A1 CCR3 TMPRSS11E JAKMIP1 UBASH3B GPR162 GPR25 CTH ARRDC3 FBXL7 RIN3 MOXD1 CR2 SMIM3 CFAP53 RHOBTB1 SPEG IFITM10 NKX6-3 CREG1 FAM53B OVCH1 C1QA C4orf50 ECE2 TGFB2 THSD7B IL18RAP EDN1 TUBB4A FCER2 CSF2RB VMP1 MAPK4 ASTL CX3CR1 PTGDR2 CELSR1 AGMAT PCDHAC1 AFF3 PRKD1 ANGPT1 RNASE6 MFAP2 H2AC25 HJURP IL10 NT5E PPP1R9A ANKRD33B OR2W3 SLC9A9 RIMS3 EEIG1 ZBBX IL4 CAV2 RAPGEF1 SIAE NBPF4 TRAF5 TMEM156 GLYATL1 FOXB1 SULF1 PTPRR PMAIP1 PPARGC1A PDGFD GUCY1A1 PPM1H CIP2A ALPK2 ST6GALNAC5 SIT1 SYNM PBK TANC2 COL21A1 LILRB4 ADAM23 NEUROD2 LDLR KLHDC8A GJA3 WHRN BEX3 CNBD1 IQGAP2 RYR2 TNFSF8 EEIG2 ABCB4 TUBA1A FSTL5 MROH9 SCUBE1 ZNF367 CCDC86 RLBP1 RBMS1 DENND6B NEUROG3 MYF6 CPVL FCAR KCNJ3 NMU LPAR1 P2RY2 LAIR2 RETREG1 EGR3 SHANK2 TYRP1 DHRS3 MMP16 ELOVL4 HLA-DQA1 CNR1 RHCG SLC29A2 NBEA F11 NPB SYT1 TIMD4 SIX2 PCSK1 NKX3-2 TSPAN7 FAP LPL BCAT1 SCTR FOXC1 LDHB PRKAA2 S100A12 ASIC1 H1-0 PIK3R3 CYTH3 MPO LRATD1 GPR65 NR2F2 SLC22A23 RYR1 ARHGEF28 PTPN2 CEACAM4 PAX5 SMIM23 TMCC2 LYNX1 ATP5F1D LAMC1 MCTP1 LRRC70 TIMP2 SACK1B SORL1 PKHD1 ROBO3 CDK6 HCN4 DHX9 NALF2 RBP1 GPIHBP1 CYP1B1 THSD1 CLEC11A SCN9A RETN NCAM1 CNTNAP2 DOCK4 TNIP2 SPTB CDKL2 CCL25 HOXD1 SH2D2A GUCA1C IL12B SPRED1 DPEP1 GNG12 BATF GRB14 COL4A5 FERMT1 VNN1 LSAMP CCDC102A CHST2 GALNT10 VAV3 GCNT4 ANXA3 STX11 ABCA13 KCNQ3 ROR2 ARX CDCA5 LPCAT2 CACNA2D1 FOXD1 CABLES1 MYRF LYZ ADAMTS19 TXNDC8 MGARP NPSR1 ADAMTS10 PBXIP1 ENTPD2 DMRTC1B HBEGF SEPTIN4 HRNR STPG3 PRICKLE2 RBPMS KLF6 ELOVL6 GYS2 GPR183 HAVCR2 NWD2 F2RL2 CEP15 CXADR CCND2 FAT4 CIMIP2A FAM43A PELO CD1D PRSS12 RFTN1 OVOL2 KCNMA1 NCAN GUCY1A2 PGR HASPIN NKAIN1 CHD3 ASGR2 NRP2 MUC13 IL24 ANKRD20A1 ARG2 SYNGR4 RUNDC3B BAIAP2 PROX1 MAL2 DPYD KIF3C GALNT17 CHST7 ADAMTSL2 DNAJC12 PDGFC FBLL1 PARP15 CD28 INPP4B TBX21 CHSY3 ASB16 KIAA1614 RIPOR2 NECTIN2 SPATA12 DMXL2 PFKFB3 CD69 UST PID1 HADH WDFY3 PRKG1 BIVM TMPRSS13 MS4A3 EGLN3 TIGD2 COLEC11 HLA-DPA1 C1orf198 SLC4A3 E2F2 MT1X
Column: 41467_2021_25704_MOESM6_ESM.xlsx-Sheet1-SYMBOL
Caption: at least one MIE and ND, Supplementary Data 3. Integration of these two sets (**4**)  Supplementary Data 4

Genes (254): MAF POU2F1 BHLHE40 RFX5 LEF1 RUNX2 PPARA RELB BCL6 RARA SMAD2 ATF6 SREBF2 STAT5B FOSL2 STAT1 RXRB POU2F2 MXI1 TEAD1 KLF3 NFKB1 AHR FOSB BACH2 PAX5 XBP1 PLAGL1 ZNF384 TAF1 GLIS3 HES1 KLF13 ETV3 RELA TCF12 FOXP1 RFX1 ELK1 BCL11A HLTF KLF15 NR2C2 ELK4 ATF1 NFAT5 MIXL1 MAFG FOXP2 RORA HIVEP1 ZNF652 LHX8 BACH1 NFATC1 HSF1 CREB5 ESRRG NFIB NFYA PKNOX1 CREB1 SNAI1 MEF2B JUNB RBPJ TP53 SP2 EPAS1 REST BHLHA15 NR2F2 ATF7 NRF1 ETS1 ELF2 CENPB ZBTB7A STAT3 THRA ZNF410 TFEB BPTF ELK3 MECP2 PRDM4 RFX3 TFAP4 TCF3 PBX2 TFE3 TFDP1 MAFK CEBPG SOX4 FUBP1 PBX1 E2F7 MYBL2 ZBTB33 EGR1 SP3 CREB3 CREB3L2 ATF4 IRF5 NFKB2 NFYC HSF4 KLF9 ESR1 ZNF76 DDIT3 USF1 MGA TGIF1 BRCA1 HIVEP2 MAFF MYC HMBOX1 FOXM1 GABPA NFIA IRF7 RUNX3 ETV1 MAZ OVOL1 MAX CTCFL KLF6 ARNT2 SMAD3 USF2 NFIL3 E2F2 RUNX1 UBP1 REL ESRRA ARID5B BMAL1 ZNF143 ARNT FOXA1 MLX IRF2 ZEB1 ZBTB7B SRF VEZF1 JUND POU6F2 ZNF148 VDR ISL2 HMGA1 RREB1 E2F4 PBX3 KLF4 BHLHE41 NR4A1 TFCP2 STAT2 E2F3 ETV6 JDP2 STAT4 RARG CUX1 LYL1 ELF1 IRF1 MEF2A STAT6 DUX4 ZNF219 CEBPB ZBTB4 NFATC3 CTCF TCF7 NFE2L1 NR4A2 E2F8 FLI1 FOXF2 NR1D1 ESR2 NR1H2 HIF1A FOXO3 STAT5A CEBPZ CREM IRF4 IRF9 SMAD4 CBFB E2F1 E2F5 NR2C1 HINFP ZBTB18 MZF1 ZNF85 KLF16 TGIF2 SP1 JUN NFE2L2 ETV5 MBD2 ZNF350 MEF2C IKZF1 FOS NFATC2 TCF4 GFI1 YY1 ATF3 FOXK1 ATF2 SREBF1 FOXJ3 PRDM1 NFYB ZNF282 ZNF333 POU6F1 NFIC SMAD1 E4F1 ZFX TFAP2C MEF2D IRF3 SPI1 HBP1 MEIS2 CLOCK CXXC1 EGR2 KLF5 ZNF740 ZKSCAN1 NR3C1 SP4 FOXO1 PROX1 ARID3A
Column: 41467_2021_25704_MOESM9_ESM.xlsx-7b_TF_Footprinting_data-TF_name
Caption: ND PC. In total, 138 of 254 expressed TF (Fig. 3a and Supplementary Data **7a–c**)  Supplementary Data 7

Genes (181): ETV5 JUNB HMBOX1 MAFF ETV6 TP53 IRF7 ZNF410 NFE2L1 MBD2 NFIL3 ZNF740 PBX2 NFATC1 NR1H2 TFEB ZEB1 ZNF384 POU6F1 ZBTB7A ATF3 FLI1 SP3 KLF9 CXXC1 ATF1 STAT1 AHR ZBTB4 ZBTB7B IKZF1 STAT2 RFX5 PRDM4 ATF6 ELK3 TCF7 FOS SREBF2 LHX8 MEF2A ESR2 BPTF MECP2 HIVEP2 FOXF2 TCF3 ZNF350 ARID3A NR4A2 NFE2L2 CREB3 ARID5B CREB1 RELA NFIA ELK4 NFIC VDR ESRRA NR3C1 HIF1A ATF4 CEBPB POU2F2 FUBP1 SREBF1 E2F4 IRF5 PBX1 STAT6 SMAD3 ESR1 MXI1 TCF4 RORA CREB5 SMAD2 HBP1 MAF KLF13 ELF2 ARNT TGIF2 ELF1 KLF6 CREM MYC FOXP1 SP1 BMAL1 KLF15 ETV3 RFX1 ZNF148 NFYC RXRB STAT4 POU2F1 NFATC2 CBFB EGR1 IRF1 NFATC3 XBP1 SRF TFE3 BHLHE40 KLF4 ATF2 FOXJ3 HINFP ZNF143 MZF1 YY1 KLF16 IRF9 MAFK PPARA IRF3 ZNF76 BHLHA15 PKNOX1 ETS1 NR2C2 MEF2C BACH1 SMAD4 USF2 FOXO3 ZNF652 MAZ RELB RUNX3 DDIT3 NR2C1 VEZF1 RBPJ PRDM1 E2F2 KLF3 ZNF333 HSF4 RUNX1 IRF4 FOXO1 FOXP2 JUN TFAP2C MGA CUX1 RREB1 BHLHE41 ZKSCAN1 EGR2 ZFX MLX IRF2 JUND HSF1 CENPB RARA PROX1 NFKB2 USF1 STAT3 MAFG STAT5A HIVEP1 MEF2D BACH2 NFAT5 NFKB1 FOSB NR4A1 MAX TCF12 UBP1 TAF1 CREB3L2 RARG
Column: 41467_2021_25704_MOESM9_ESM.xlsx-7c_comparative_FT_analysis-TF_name
Caption: ND PC. In total, 138 of 254 expressed TF (Fig. 3a and Supplementary Data **7a–c**)  Supplementary Data 7

Genes (189): TGIF2 TAF1 KLF9 IRF9 MBD2 POU6F1 ZBTB7B IRF7 NFE2L2 CUX1 SP3 FOXF2 TFE3 ZNF76 ELK4 ELK1 MYC ZNF740 RREB1 MAFF BACH2 HMBOX1 SPI1 ETV3 ZNF384 STAT1 RUNX1 TP53 SREBF2 MAX MAFK MEF2D UBP1 CBFB FOSB HIVEP1 ZNF652 TGIF1 ELK3 PRDM1 IRF1 ELF1 USF1 ZFX HMGA1 BHLHE41 MEF2B NR1D1 ZBTB7A ETV5 IRF4 NFKB1 MGA XBP1 CTCFL NFIC RBPJ ESR1 SMAD2 E2F4 IRF5 KLF13 PKNOX1 ARID5B FOXK1 CEBPB KLF6 MZF1 KLF5 HIVEP2 MEF2C VDR TCF12 DDIT3 KLF4 NFIL3 JUNB ATF6 NFAT5 ESRRA FOXP1 NR1H2 CREB3 SMAD3 ATF4 RELA HIF1A BHLHA15 RUNX3 FOXJ3 E4F1 SRF ETV1 PRDM4 TCF7 MAZ ARNT TFEB PAX5 ZNF333 RFX3 KLF16 EGR1 ZNF410 NR3C1 CREB3L2 MECP2 FOXP2 RFX1 RXRB FLI1 BCL11A NFATC1 ARID3A ELF2 HINFP ZNF219 ZNF143 NFYC STAT6 E2F7 NR4A1 CEBPG BACH1 KLF3 CXXC1 HSF4 STAT4 YY1 POU2F1 ATF2 STAT5A SREBF1 TCF4 ZBTB4 RORA SP4 CREB1 ZBTB18 IKZF1 PPARA SP1 RELB BPTF HBP1 NFE2L1 MEF2A ZKSCAN1 MXI1 ZNF350 TCF3 RFX5 NR2C2 CREB5 MAFG NR4A2 JUND JUN IRF3 FOXO1 ZNF148 HSF1 ESRRG ZEB1 PBX2 ATF3 NFKB2 FOXO3 BMAL1 BHLHE40 OVOL1 ETS1 USF2 KLF15 FOS REST IRF2 ETV6 NFATC3 SMAD4 POU2F2 STAT3 STAT2 RARA ESR2 CREM LHX8 NRF1 FUBP1
Column: 41467_2021_25704_MOESM9_ESM.xlsx-7c_comparative_FT_analysis-TF_name_1
Caption: ND PC. In total, 138 of 254 expressed TF (Fig. 3a and Supplementary Data **7a–c**)  Supplementary Data 7

Genes (186): IRF9 BCL11A CBFB BACH1 ZNF384 FOSL2 ZNF350 ATF2 STAT1 KLF4 STAT6 CTCF RBPJ TFEB SREBF2 FLI1 XBP1 MECP2 BPTF RORA TCF4 FUBP1 ETV5 ETV3 ARNT ZNF652 RUNX1 TCF12 TGIF2 KLF3 E4F1 JUNB UBP1 ZBTB7B ZNF410 FOXO3 JUN SMAD2 FOS HSF4 ZNF333 HINFP KLF13 TCF3 KLF16 MZF1 HIVEP1 PBX1 NFYC NR3C1 MEF2A ARID3A NFE2L1 FOSB RUNX3 MLX RELA MYC MIXL1 SP3 USF1 RFX1 ZBTB7A IRF4 HIVEP2 NR1H2 ATF3 CREB5 POU2F2 FOXM1 NR4A1 SOX4 STAT4 HIF1A PRDM1 ETV6 EGR1 MEF2C E2F1 RELB USF2 ZNF76 ATF4 NR2C2 ARNT2 KLF15 RXRB SMAD4 VDR IRF5 ZNF143 ELF1 CREB3 RREB1 STAT2 MGA NFKB2 FOXP1 ELK3 HSF1 CREB3L2 KLF9 NFATC3 ELK4 E2F5 SRF BHLHA15 MAF MAFK CUX1 ZBTB18 NFIC SREBF1 DDIT3 TAF1 TCF7 TP53 MAX MBD2 RFX5 NFAT5 IRF2 HLTF CREM BHLHE40 KLF6 ELF2 ESR1 YY1 E2F2 MYBL2 FOXA1 AHR ZFX CEBPZ NFIL3 JUND NR2C1 NFE2L2 NR4A2 ESR2 ETS1 SMAD3 ATF1 HBP1 FOXJ3 HMGA1 PKNOX1 IRF3 ZBTB4 MEF2D PBX2 MAFF ESRRG IRF1 CLOCK POU6F1 POU2F1 ZNF148 MAZ RUNX2 E2F4 PPARA TFDP1 CXXC1 SP4 DUX4 NFKB1 ARID5B HMBOX1 STAT3 ATF6 SMAD1 CREB1 IKZF1 BHLHE41 FOXF2 REST NFYA ZKSCAN1 SP1 MXI1 FOXO1 CEBPB IRF7 ZEB1
Column: 41467_2021_25704_MOESM9_ESM.xlsx-7c_comparative_FT_analysis-TF_name_2
Caption: ND PC. In total, 138 of 254 expressed TF (Fig. 3a and Supplementary Data **7a–c**)  Supplementary Data 7

Genes (237): NFKB1 E2F3 ARNT2 NFE2L2 VEZF1 HSF1 HSF4 PRDM1 IRF5 RFX3 STAT5A TCF3 ETV1 BMAL1 EGR1 PLAGL1 ELF1 ZNF740 CLOCK DDIT3 KLF13 RXRB PKNOX1 MAX TFE3 SMAD4 MAFF MEF2C ZNF384 TP53 POU2F2 ZBTB7A REST ZNF148 TCF7 RORA NR2F2 ZNF410 RUNX2 E2F2 ETS1 ESRRG PBX1 GABPA TCF4 UBP1 SOX4 SP4 SMAD3 CEBPB FOSL2 CEBPZ ARID3A NR2C1 HIF1A BHLHA15 XBP1 CBFB BCL6 HBP1 ETV6 CREM ZNF652 MEIS2 NFYC TCF12 EPAS1 TGIF2 IRF7 BHLHE41 KLF3 KLF6 YY1 MLX ELK3 JUND POU6F1 CTCFL PBX3 TFCP2 STAT4 MECP2 FOXP1 RARA JDP2 ZNF76 ZNF333 MAZ MAFK ATF4 NR3C1 NR4A1 ATF3 ZFX CREB5 VDR NFATC2 FOXM1 SP1 STAT6 USF2 NFKB2 RFX1 STAT1 MZF1 HIVEP1 USF1 FOXK1 MBD2 E2F4 BPTF ZKSCAN1 NFYA MYBL2 POU6F2 TFEB PPARA CREB1 NFIC HMBOX1 FLI1 SREBF1 E2F5 NR2C2 ESRRA SNAI1 RBPJ ATF7 BACH2 IRF2 LYL1 TEAD1 STAT5B EGR2 SMAD1 GFI1 NR1D1 BCL11A BACH1 MEF2A ZBTB4 IRF4 ZNF85 KLF16 TAF1 SRF ESR2 ZBTB7B RELB IKZF1 CTCF CREB3L2 FOXF2 ZNF282 CEBPG HES1 NRF1 KLF4 NR1H2 GLIS3 RUNX1 JUN SMAD2 ARNT RELA FOS MGA ATF6 IRF3 ZNF350 NFYB KLF9 HMGA1 MEF2D E2F1 ARID5B SREBF2 E4F1 TFAP4 NFIB FOXJ3 ZBTB33 ETV5 ELK1 HLTF STAT2 BHLHE40 CREB3 THRA CXXC1 ATF2 RFX5 TFDP1 JUNB KLF15 HINFP NR4A2 NFAT5 STAT3 FUBP1 MXI1 FOXO3 ATF1 LEF1 MIXL1 NFIL3 FOSB PBX2 IRF1 CUX1 POU2F1 ELF2 RREB1 CENPB FOXP2 FOXO1 MYC SP3 RUNX3 NFE2L1 PRDM4 HIVEP2 ETV3 SPI1 NFATC3 BRCA1 MEF2B IRF9 E2F8 ESR1 ELK4 TGIF1 ISL2 SP2 ZNF143 ZEB1 REL
Column: 41467_2021_25704_MOESM9_ESM.xlsx-7c_comparative_FT_analysis-TF_name_3
Caption: ND PC. In total, 138 of 254 expressed TF (Fig. 3a and Supplementary Data **7a–c**)  Supplementary Data 7

Genes (137): IRF5 YY1 TCF3 NFYC NR4A1 NR2C1 MEF2B IKZF1 MAZ LYL1 CXXC1 ETV3 CEBPB STAT5B RUNX1 PBX2 DDIT3 FOXM1 BPTF EGR1 FUBP1 TFDP1 FOXK1 ZNF350 FLI1 XBP1 PKNOX1 E2F2 ZNF333 HSF1 ATF1 ATF4 ZBTB7B MEF2A HSF4 HES1 SP1 TFAP4 STAT3 SREBF1 MYBL2 E2F1 SREBF2 MAFG MAX CBFB IRF1 MEF2D MAFF BHLHE41 BMAL1 RELA CEBPZ SP2 KLF13 SP3 SPI1 TP53 MBD2 TCF12 ELF1 ZNF85 NFE2L1 MGA MAFK ARID3A BCL11A GFI1 STAT4 RFX5 IRF4 RREB1 MYC ZEB1 JUNB JUND MAF MLX JUN POU6F1 TGIF2 NR4A2 FOXO1 ATF6 AHR ZBTB7A ELF2 ESRRG FOS E2F3 ESRRA NFKB1 PRDM1 BRCA1 RUNX3 CREB3 HMGA1 USF2 RFX1 NFYA ZKSCAN1 MZF1 FOSB CTCF IRF2 BHLHA15 CENPB NFE2L2 NFYB STAT6 NFKB2 HINFP USF1 E4F1 CREB1 VDR NRF1 TFAP2C GABPA ATF7 E2F8 STAT5A KLF16 CEBPG NR2C2 KLF5 NFIA THRA SRF MEF2C LHX8 ZNF143 RUNX2 RELB ZNF384 POU2F1 TCF4
Column: 41467_2021_25704_MOESM9_ESM.xlsx-7d_DepMap-CERES_score
Caption: ND PC. In total, 138 of 254 expressed TF (Fig. 3a and Supplementary Data **7a–c**)  Supplementary Data 7

Genes (138): FOXO3 FLI1 ZFX ESR2 IRF3 JUN JUNB POU2F2 PPARA IRF4 SREBF2 CREM IRF1 NFE2L2 UBP1 RXRB YY1 FOXF2 TCF12 ETS1 ETV5 CREB3L2 BHLHE41 TCF7 CEBPB STAT6 ATF6 RELB ATF4 DDIT3 SP1 USF2 ZNF410 POU6F1 ELK3 IRF5 ATF3 FOS ARID3A NFKB2 IRF2 CUX1 HSF4 HIVEP2 TAF1 ZNF350 HIVEP1 HSF1 ZNF652 STAT2 STAT3 STAT1 USF1 SP3 XBP1 HINFP EGR1 ZKSCAN1 FOXO1 NFATC3 ARNT RBPJ ZNF76 TCF4 NR4A2 SMAD2 HMBOX1 PRDM1 CREB1 CXXC1 CREB3 ELF2 MYC ESR1 NR3C1 KLF13 MAFF RREB1 TGIF2 HBP1 KLF3 NR1H2 VDR SRF MBD2 ELF1 MEF2D KLF4 FOSB BHLHE40 NFIL3 ARID5B ELK4 NFAT5 IKZF1 FUBP1 PBX2 NFKB1 TFEB BPTF BACH1 MEF2C MAX ETV6 NR2C2 MAFK MEF2A STAT4 ZEB1 POU2F1 ZNF333 SMAD4 NR4A1 ATF2 FOXJ3 ZNF384 RELA RFX5 NFE2L1 IRF9 MECP2 NFYC TCF3 IRF7 KLF9 CREB5 RUNX1 JUND RFX1 E2F4 MAZ KLF6 SREBF1 CBFB RORA HIF1A SMAD3 BHLHA15
Column: 41467_2021_25704_MOESM9_ESM.xlsx-7e_Network_analysis-TF_name
Caption: ND PC. In total, 138 of 254 expressed TF (Fig. 3a and Supplementary Data **7a–c**)  Supplementary Data 7

Genes (235): JUNB BHLHE41 ZNF143 CTCF KLF9 PBX2 TP53 MEF2B ATF3 RBPJ SP3 PKNOX1 HIVEP2 FOXP2 E2F4 ZNF333 THRA POU2F2 EPAS1 ZNF76 NR4A1 PBX1 STAT5B CREB3L2 SP2 E2F3 ESR2 HINFP VDR CXXC1 LYL1 KLF15 NRF1 TGIF2 GLIS3 SMAD1 USF2 PPARA FOXK1 E2F1 ISL2 FOXJ3 HIF1A SPI1 IRF7 ARID5B ESRRA MEF2A E2F2 NR2F2 CREM NR1H2 ELK1 STAT2 MEF2D YY1 MXI1 ZNF282 POU6F1 TCF7 FOXO3 NFIB BPTF TCF12 BACH1 NR2C1 BCL11A NFE2L2 RUNX2 IRF3 RFX3 STAT6 JUND ATF7 VEZF1 ZNF384 NFATC2 BHLHA15 CEBPZ SMAD3 CEBPG XBP1 TAF1 ATF2 ELK3 NR2C2 RUNX1 ZFX ESR1 DDIT3 EGR1 USF1 NFYB FOXM1 FOSB TGIF1 HSF4 BACH2 MZF1 TFDP1 MEF2C RFX5 CREB3 RELA SMAD2 KLF6 PBX3 ESRRG BRCA1 ELF1 IKZF1 POU6F2 NR1D1 CEBPB HIVEP1 MAFK TFAP4 TFE3 NR3C1 CUX1 CTCFL RREB1 MAX ATF4 CLOCK HSF1 NFYC PLAGL1 ZBTB4 POU2F1 ATF1 MEIS2 RARA KLF16 ZNF350 MAFF ZNF148 MYBL2 ARNT2 NFIL3 CENPB NFIC STAT4 STAT1 MGA ETS1 BHLHE40 UBP1 RORA ZNF410 GABPA E2F5 TFCP2 TCF3 RUNX3 MECP2 ELK4 HES1 MLX BMAL1 MIXL1 SREBF1 TFEB NFATC3 HMGA1 ZEB1 ETV3 FOSL2 ZNF740 FOS ZKSCAN1 E2F8 LEF1 ZNF85 PRDM4 SNAI1 IRF2 NFYA JUN KLF13 STAT3 ZBTB33 REL MYC MBD2 HMBOX1 REST NFKB2 ETV5 PRDM1 NR4A2 ETV6 FLI1 E4F1 EGR2 SP4 ZNF652 NFKB1 TCF4 RFX1 TEAD1 ZBTB7B KLF3 ZBTB7A SRF IRF4 ARNT ETV1 SMAD4 FOXP1 NFE2L1 RXRB CREB1 SREBF2 RELB BCL6 IRF1 GFI1 ELF2 ATF6 IRF9 SOX4 IRF5 FUBP1 STAT5A HLTF KLF4 CBFB NFAT5 FOXO1 MAZ ARID3A JDP2 SP1 HBP1
Column: 41467_2021_25704_MOESM9_ESM.xlsx-7e_Network_analysis-TF_name_1
Caption: ND PC. In total, 138 of 254 expressed TF (Fig. 3a and Supplementary Data **7a–c**)  Supplementary Data 7

Paper: PMC8440555 (part 2 of 3)
